Source: Rummagene, which extracts columns of genes from supplementary tables. Genes are given as human symbols even where the study used another organism, and not in the table's order.

Genes (16): BRAF, ASXL1, CBL, ARID1A, BCORL1, CDKN2A, CEBPA, CCND1, ABL1, BCOR, CALR, ASXL2, CCND2, ATRX, ARID1B, COL12A1
Column: 277_2025_6694_MOESM2_ESM.docx-0-Supplementary_Table_1_Mutation_panel_by_NGS

Genes (16): DOT1L, DDX41, DDX11, CSMD1, DNMT3A, CTCF, CUX1, DIS3, CROCC, EPPK1, EP300, BRINP3, CREBBP, ETV6, EZH2, CSF3R
Column: 277_2025_6694_MOESM2_ESM.docx-0-Supplementary_Table_1_Mutation_panel_by_NGS_1

Genes (16): IDH2, GNAS, KMT2A, IDH1, JAK3, FBXW7, GATA1, GATA2, FLT3, JAK2, KDM5A, JAK1, KIT, HRAS, KDM6A, IKZF1
Column: 277_2025_6694_MOESM2_ESM.docx-0-Supplementary_Table_1_Mutation_panel_by_NGS_2

Genes (16): NCOR2, NCOR1, NF1, KRAS, PDGFRA, NPM1, PBRM1, NOTCH1, MYD88, NOTCH2, MUC16, MYC, NRAS, MECOM, PHF6, MPL
Column: 277_2025_6694_MOESM2_ESM.docx-0-Supplementary_Table_1_Mutation_panel_by_NGS_3

Genes (16): SETBP1, PTPN11, PIGA, PRPF40B, SF1, RARA, RAD21, SF3B1, RB1, PTEN, PTPRT, ROBO2, RUNX1, PML, SF3A1, ROBO1
Column: 277_2025_6694_MOESM2_ESM.docx-0-Supplementary_Table_1_Mutation_panel_by_NGS_4

Genes (15): SMN1, TTN, WT1, SMARCA2, TET2, TYK2, SRSF2, SMC3, ZRSR2, SMC1A, STAT3, TP53, U2AF1, WAC, STAG2
Column: 277_2025_6694_MOESM2_ESM.docx-0-Supplementary_Table_1_Mutation_panel_by_NGS_5

Paper: PMC12619776
